Paper: PMC4134497
Gene lists read by software from the paper's tables and supplementary files (Rummagene). Names were converted to human gene symbols, whatever the organism studied; row order is not kept.

Column: bjc2014337a.pdf-6-Unnamed_0
Genes (7): HES5, ITGB2, TACC2, APC, DGKZ, RARB, FAXDC2

Column: bjc2014337x1.pdf-0-Gene_symbols
Caption: Click here for additional data file
Genes (5): DGKZ, ITGB2, RARB, TACC2, HES5
